Paper: PMC4317842
Source: Rummagene, which extracts columns of genes from supplementary tables. Genes are given as human symbols even where the study used another organism, and not in the table's order.

Column: cas0105-0608.nxml--Antibodies
Caption: was significantly higher in DFL and MALT samples than in NFL samples (P < 0.00**1**)  Summary of immunohitochemical results in DFL, MALT and NFLCCL20MAdCAM-1CCR6PCDHGA3PCDHGA8PCDHGB4
Genes (6): CCL20, CCR6, MADCAM1, PCDHGA3, PCDHGA8, PCDHGB4
